Gene lists read by software from the paper's tables and supplementary files (Rummagene). Names were converted to human gene symbols, whatever the organism studied; row order is not kept.

Genes (17): HTR7, DRD3, RXRA, CXCR2, OPRD1, HTR6, AURKB, ESR1, CACNA1E, RARA, TRPV1, SCD, GRM1, P2RX7, TRPM8, HTR1A, RPS6KB2
Column: 41525_2018_Article_62.nxml--Target
Caption: gene expression of a list of genes involved in glucose production and insulin sensitivity (S**2**)  Gene upregulated by DRD3 antagonist on top of insulinTGPRKCGIRS4GCKPRLRETNPCK2IGF1RIRS2IGFBP1

Genes (10): RETN, PRL, IRS4, GCK, PRKCG, TG, PCK2, IGFBP1, IRS2, IGF1R
Column: 41525_2018_Article_62.nxml--Gene_symbol
Caption: gene expression of a list of genes involved in glucose production and insulin sensitivity (S**2**)  Gene upregulated by DRD3 antagonist on top of insulinTGPRKCGIRS4GCKPRLRETNPCK2IGF1RIRS2IGFBP1

Paper: PMC6093908
